Paper: PMC10133825
Source: Rummagene, which extracts columns of genes from supplementary tables. Genes are given as human symbols even where the study used another organism, and not in the table's order.

Column: f1000research-11-144370.nxml--Gene
Caption: **Table 2**  List of SNVs observed in at least 90% of samples with depth > 10ABL1AKT1ALKAPCATMBRAFCDH1CDKN2ACSF1RCTNNB1EGFRERBB2ERBB4FBXW7FGFR1FGFR2FGFR3FLT3GNASHNF1AHRASIDH1IDH2JAK2KDRKITKRASMETMPLNOTCH1NPM1PDGFRAPIK3CAPTENPTPN11RB1RETSMAD4SMARCB1SMOSTK11TP53VHL
Genes (43): RET, FBXW7, PTEN, SMARCB1, ALK, PTPN11, IDH1, HNF1A, ATM, HRAS, EGFR, KDR, SMO, BRAF, CDH1, SMAD4, PIK3CA, JAK2, PDGFRA, FLT3, ERBB2, AKT1, FGFR2, ERBB4, CTNNB1, CSF1R, RB1, NPM1, VHL, FGFR3, TP53, FGFR1, STK11, KRAS, GNAS, IDH2, MPL, APC, MET, KIT, NOTCH1, ABL1, CDKN2A
